Paper: PMC13597436 (part 3 of 3)
Source: Rummagene, which extracts columns of genes from supplementary tables. Genes are given as human symbols even where the study used another organism, and not in the table's order.

Column: Table3.xlsx-Table_8-Gene
Genes (2391): KHK, RCSD1, LRIG1, TMEM107, SLC12A3, TICAM1, PARP10, RERE, GAREM1, KREMEN1, KIF3C, ALDH3A2, RAPGEF2, EMP2, SLC46A2, RILP, MAPK13, TBKBP1, TMEM144, TMEM79, RUMY2, OPN3, C1RL, ZNF618, BEX3, ZHX3, CDC42SE2, CALML4, CAPN5, TSPAN13, ABHD17C, RPL13A, AAMP, APOL6, NECTIN2, ARMCX4, GPR174, FRYL, KITLG, IFT27, C4A, TKTL1, CREB3L4, SYT1, TTLL4, DTNB, CCNYL1, NEIL2, TPRA1, MVP, RWDD2A, FNBP1L, PSMA3, DPYS, NOTCH2, DPY19L3, EBI3, LY6E, C1QB, OLR1, NME7, CERS2, ZNF416, SNX8, APBB1IP, OSTC, HLA-DOA, AIM2, COLQ, C2orf76, LOC124900217, WWC3, SPICE1, PLPP4, KCNE5, CP, DNAJB9, MEX3D, CAV2, FAHD2A, HS3ST2, ZNF420, PDGFRA, TSPAN15, EIF4E3, CAMK2D, SLC25A25, SP110, CCDC154, PTDSS2, PTPRJ, UTRN, ANKH, REC8, RTP4, ZDHHC9, PSME1, RUBCNL, SP4, ZC4H2, BTK, ZNF507, SLC29A1, PKD2, CMTM8, ATP8B2, STX17, CIMAP1B, TMEM138, CD69, LCP2, FBXL5, VENTX, WDFY1, ANKRD29, STAP1, PIM1, NRP1, SLITRK4, INKA2, HDAC7, KIFC3, FCGR2B, SHMT1, BNC2, IGF2R, OAS2, RIGI, PRSS36, PGBD2, RTL10, LILRA5, TFEC, HLA-DMB, PHLDB1, CBX7, ARHGEF3, ANKRD22, SLC15A4, GPRASP2, CNNM2, ICAM2, SMPD3, ENTPD1, TRIM14, EPG5, ZNF768, RPS6KA4, HOMER3, AGPAT4, IFI6, KLHL13, DEF8, ENDOD1, PHLDA1, ODF2L, HLA-DQB2, PLCXD1, ZMYM3, CFP, ACOT9, EXOC3L1, STMN3, DLL1, SNTB2, CSK, IGFLR1, POLR1G, PNPLA1, SLC45A3, N4BP2L1, SAT2, ATG3, RARRES1, SEMA5A, AHDC1, TRIM32, CACNA2D4, ARG2, APOBEC3A, NFE2L3, TMEM131, AMFR, PANK1, STAT1, ETHE1, ANGPTL4, VPS13C, USP15, CLEC4A, ENTPD5, UQCC3, FBLN5, NEURL3, BCDIN3D, STEAP3, CYRIA, FOXP2, CLEC4G, SCAPER, CLEC4D, SLC41A1, LMTK1, IFNAR2, PRELID1, GNG12, GPR18, CSTF3, TBC1D2B, C1orf198, IL18BP, LYVE1, WDR11, CTNNBL1, C5AR2, PON2, DGKA, SSTR2, IMPDH1, RHPN1, ABCC5, ACE, GPR88, FERMT1, GPM6B, CD1D, COLEC12, IFIH1, MARCHF1, SLC35B4, ZDHHC8, AEN, CCDC32, ZNF567, AKR1C3, STOM, NMB, TNS1, GRAMD4, ZNG1B, MGAT4B, SERINC5, TNFRSF11A, CLIP4, P2RY6, OASL, RALB, SCLT1, BAZ2A, METAP1D, H4C14, XPNPEP1, UBA7, ALAS1, SFXN2, MOV10, STX12, CDCA7, LCA5, MYO5A, NLRP1, RNF34, CLEC19A, SLC6A12, INPP5A, CD36, STX4, COX10, EFHC1, SFT2D2, SLC25A22, NQO1, CSRNP2, KDM7A, FAM107B, ZNF652, TRPM2, ATF7, DENND1A, ZNF530, MAOA, NOL3, CRISPLD2, IFITM1, C3orf38, LDLRAD3, TNFSF9, SLC30A1, FRMD4A, MITD1, NBEAL1, NR1D1, ATP6V1G1, NAPB, FBXL20, CHD1, FCHO2, CSF2RA, HLA-B, SLC35A4, SRGAP1, BBS5, SESN1, CTSD, KIR2DL4, COPZ2, AP5B1, RASGEF1A, SYNPO2, GPN3, MAP3K6, BAD, ADGRL1, BRCA2, ZHX2, GIMAP6, ARHGAP24, GNA13, GCH1, USP11, CCP110, GCLC, PRKX, MNMIP1, JAG1, PLK2, EREG, IKBIP, LDLRAD4, SUB1, XIAP, PHACTR1, DNAJC13, SLC44A2, DVL1, RGL2, HMGN4, C14orf93, GAN, H2BC18, JARID2, THADA, DRAM1, ENPP4, RASGEF1C, FMR1, EEIG1, RECK, IL12RB1, RESF1, CYBRD1, SLC25A28, ZNF544, ISYNA1, FZD3, TMEM140, CDA, ABCC11, THEMIS2, PTPN1, CD72, LRP5, C4orf33, PTGR1, COLGALT2, RPL13, IL15, RAB9B, TREM2, TOM1L2, HFE, AGRP, TGFBR1, VRK2, SYMPK, ATP11C, SFMBT1, GDPD5, ZNF304, CYBB, FLT3, USP25, LOC124900372, DPH3, RMDN3, CMC2, RUFY4, IL7, DNAJA1, PTGER2, STAC2, SMCHD1, METTL22, SPARC, RCC1, GPC1, TXN, CD53, RAB11FIP3, PAK1, CALM3, AKAP12, ASPNAT, RASGRP4, CLEC6A, CCDC112, TRIM26, TRANK1, MAML3, TBC1D7, OPTN, CHST13, CKAP2, ENG, LILRB2, HTRA1, CTTNBP2, UBE2F, RPS3A, FAM216A, RAB3D, CXCL3, TYMP, BAHCC1, FOXP1, PIR, PSME2, KCNJ2, PLAC8, LHFPL1, EIF2AK2, ANXA9, PDXDC1, SSBP3, RAB42, GSTM3, NDUFAF2, EDEM1, SPHK2, CAPNS2, DISP1, FAR1, SPACA9, SV2B, SERPINB9, NUDT16, LGALS1, ZNRF1, FGD2, SOX12, PARP12, PLD6, EHD2, RHBDF2, ERLIN1, C13orf46, ZNF616, GBP3, MMP2, BICD1, CBR3, LY9, CMIP, ZNF514, SNX27, ACOD1, CALCOCO1, JAK2, ARHGAP35, CDC42EP3, EMP1, STAT5A, ABHD14B, SIGLEC16, APOL1, SMOX, RIPK1, POMGNT2, DENND11, NMNAT3, KCTD3, AKIRIN2, MSRB1, FBLIM1, MGST1, SHFL, ST6GAL1, LRP3, SYK, CXCL11, TEX22, RARA, IL6ST, RUMY1, RHBDD1, SLC7A8, DNASE1, EPHX3, PRELID3A, P2RY13, SHKBP1, FOXN2, TCF7L1, UNC5C, MS4A7, LRRC8C, AIDA, MCOLN2, RAB11FIP4, IMPDH2, SEC14L1, RBP1, PXMP2, TGIF2, SCIMP, LOC124900275, BATF2, OAF, STXBP5, MNDA, PRMT2IP, FKBP14, GRIN3A, IL36R, GP1BA, CALHM6, C1R, HORMAD1, GLT1D1, C1QA, SLC12A8, LPIN2, TRAF3IP3, EIF5A, L3MBTL3, GNPTAB, MGAT5, FABP3, RIMS3, ADAR, ANKS1A, BLNK, KLF5, CD101, LY86, RNF217, TLN2, ELF4, TAGLN, PRIM1, CATIP, ACTR3C, TCEAL4, DYNC2I2, MORN4, CSF1, POLB, WARS1, NADK, IFI30, ADARB1, SOS1, ACBD5, RPS18, ZNF549, PCSK6, CPT1B, MESP2, SERPINE1, IRF1, ZNF382, XPO6, TSPYL2, JADE2, IFI44, ZSWIM1, STX11, PCDHGC3, VPS54, HGSNAT, PAFAH2, ATF5, PLAAT4, NCOR2, CPQ, KANK2, FCGR1A, PPARG, GZMB, PRRT2, ZNF529, HTR2B, NT5C3A, KIF3A, SH3YL1, CDCP1, CPT1A, SHISA5, HEXD, FCGBP, NEU4, ZNF850, ZNF528, CCDC88B, SOCS7, METRN, EPSTI1, APOL4, RNF227, CTSC, EIF4B, GCNT1, GBP1, RASGEF1B, WTAP, SNX25, SGCG, PMAIP1, P3H2, USP18, FKBP7, CMTR1, SRGAP2B, BMF, OLIG1, PRKCH, HERC1, NR2F6, GBE1, KAT2A, PLB1, ENO2, CCDC102B, SOBP, MICAL2, SELL, SLAMF7, ABHD4, SRBD1, TMEM106A, MKNK2, AKR1A1, ZMIZ1, BLVRB, MTUS1, C4B, GALM, IL1R1, TIFA, CYGB, FCHSD1, SYT6, ZIK1, ME1, CELSR2, PYCR3, RGS3, CASP8, ABHD6, BAIAP2, IL21R, C3AR1, FAM111A, HIVEP2, JUND, ZNF491, KRT79, RUBCN, STAC3, KCTD14, EMC9, ZNF704, FYB1, BIRC3, OSM, GK, CDKN2C, FOXO3, MYOF, LRRC61, RPL7, UBE2L6, HMGN3, TST, KCTD15, ARID5B, CBLN3, PNPLA3, ACTR6, SIGLEC7, REPS2, NT5C3B, IFITM3, ZNF71, IFT172, PSMA2, RC3H2, TNC, P2RX1, GPNMB, SLC37A1, MISO1, BCKDHB, SCIN, STXBP1, TEX9, TOR1B, PANK2, TANC2, UBD, SAMD1, SH2B2, ATP6V0D2, PLCD3, SLC39A8, CALR, NECAP2, JRK, AFF3, CD109, AKR1C1, UBE2Z, SLC18B1, SCMH1, TMTC2, PRPS2, NPEPL1, GFRA2, ERI1, CDC25A, TMEM119, FBXO31, SLC1A5, SUCNR1, RGS9, HLA-DPB1, SLC25A10, XKR8, SCO2, RPL29, EVC, MTHFD1, SUSD6, TMEM218, ZSCAN16, MCL1, ULK2, AMOTL1, CPAP, BAK1, FAM241A, ZDHHC1, PAIP2B, NFAM1, NINJ2, SYNE2, CR1L, AP2S1, MMP8, ACAA1, EGFL7, RPS24, GNGT2, ERICH1, GLIPR1, APOL3, LMNA, DYNLT1, GARNL3, NFYB, VLDLR, PLIN2, GUK1, SPTLC2, ZNF484, SERINC2, FGL2, ZBTB42, PM20D2, LILRB1, FLNB, LAMP3, SEPTIN6, SH3PXD2A, RFK, AUTS2, ARHGEF9, PCGF5, BLOC1S1, BRIP1, FUCA1, ABI3, ERO1A, TBXAS1, GCNT2, CASZ1, ASCC3, NLK, ITGB3, PSENEN, PAG1, AP4B1, AP2A2, ZNF774, HERPUD1, TTC3, CCNL1, PLAT, PCED1B, ARRDC2, RAP2A, IFI27, ADORA2B, TPST1, ATOSA, EVA1B, RELB, RAB4B, NR4A1, CYBC1, KPNB1, CD74, LST1, ALDH4A1, QPCTL, LAG3, DCLRE1C, WDR90, DBNDD2, GIMAP1, POLR3D, PEX11A, EFCAB12, IFI16, FOS, RIPOR2, SDC3, NT5DC1, SLC9B2, KAT2B, HLA-F, LAMC1, CRHBP, NDUFA9, GSDMA, CIBAR1, HIF1A, WDR27, ZFP28, SLC39A7, SBK3, PTOV1, SMARCD3, DCXR, RDH14, GASK1B, UBE2D1, CHRD, ZFAND4, NCK2, USP54, HSH2D, RPL32, NASP, CERK, CTBP2, TRIM69, ELL2, CDK5R1, ZNF267, IL2RA, MKRN1, RWDD2B, MTHFD2, CD22, FAS, MED13L, GOLM1, ULK1, EPHX1, ADI1, ILK, E2F8, MS4A4A, PLEKHO1, CLMN, RIPK2, TTLL5, SOCS1, LONRF1, B3GALT9, KIF21B, RAB2B, CDR2, DGKG, PSMB2, TRAF2, SLC16A6, SLC16A10, CD163L1, ENOSF1, STAT4, GPR132, XKR6, TMEM154, UNC80, NBN, UBC, PTPRN, PLXND1, FAM110A, PSTPIP2, C2CD2L, RTL8B, EEPD1, PDZD7, FILIP1L, RNF144A, SLC35A5, NMI, FARP1, MIA3, NOD1, SEPTIN10, LIG4, SMCO4, PRR3, DNAJC9, SCCPDH, SLCO2B1, POGLUT3, DENND3, IRS2, PTPN22, IFI35, AGPAT5, MAF, TBC1D16, CASP6, CRTAM, UBQLN2, ZNF398, EXPH5, ZNF222, IMMP1L, CRYBG1, IL4I1, PPP3CC, TATDN3, DAB2, PTGFRN, KLHL29, DIAPH1, UBE2A, IL17RA, FERMT2, HSD17B14, DSTYK, NOTCH3, ZNF551, RALGDS, RMC1, PDIA6, TBC1D22B, NCR3LG1, RCAN1, MMAA, RELL2, PFKP, MCOLN1, REXO2, SLC6A8, UBE3D, BTG1, IL20RB, MYO18A, MED31, CYB561A3, CELSR1, SMS, RAB12, SERPINB1, XPNPEP3, ACP3, VIM, APPL2, AKT1S1, USP42, DLG5, PLPP1, DYRK1B, ASCL2, DYNC1H1, ABCC3, TANK, SLC8A1, CACNA2D3, HERC6, ZNF274, LYSMD2, APOBEC3G, RAB34, SUSD1, VAMP8, TYRO3, OLFML3, P4HTM, SLC27A1, FJX1, ADAM9, SASH1, UNC93B1, CGAS, CHD9NB, PARP9, FNBP1, TJP2, BTBD19, TMEM229B, IL10, PYHIN1, ACP2, IFT88, ZNF277, XAF1, RNF144B, PABPC4, TNFRSF8, PIK3R3, LYPD5, NCAPH2, C1S, SLC7A11, ADIRF, CCDC152, CHMP5, CTLA4, OSBPL6, CYTH3, SUMF1, C2, SLC26A2, POR, MTSS2, CASP4, APOBEC3C, LMTK2, MTTP, BRI3BP, NXT2, RPS8, FAM151B, SSPN, COL24A1, ITGB5, PDE1B, APOBEC3F, SERPINA1, ZNF234, SMO, PIK3C2B, RHOU, MOB1A, C19orf12, FOXO4, BRD3OS, HYOU1, BAG2, PSCA, ATP8B1, ZNF606, RSU1, NAA80, CLNS1A, AKAP6, DEXI, EXOC3L4, ELAVL4, MX2, H2BC21, ZNF219, C1GALT1, TESK1, HLA-DMA, BTN3A3, MRTFA, LGI2, CRAT, IQCK, MIIP, RAP1GAP2, ELK4, ARNT2, PPP2R5A, CDC25B, TPM2, PELI2, RRM2B, NISCH, DLAT, DES, SP100, IL15RA, CLBA1, TULP3, MAMDC4, AKAP13, ZNF284, DENND1B, NFIA, LEO1, ARHGAP17, EXOC2, RAD9A, TRAM2, KIF5B, TRABD2A, RFX1, PHLPP1, BTN2A2, PLEKHH3, SDC2, STEEP1, SLC71A2, MAZ, DPEP2, CARD11, NDST1, AKAP7, SH3PXD2B, SQSTM1, LARP1, PARVB, CDKL1, ZBP1, ZNF550, ZDHHC21, CYP2U1, CDC42BPA, TTC9, RITA1, RPAP3, DNASE1L3, ERAP1, RFC1, SLC37A2, LRRK2, LOC102724428, NID1, TMPRSS13, SLC19A1, ASIC1, TBC1D12, PLA2G4C, PAOX, PIWIL4, SERPINI1, SCML1, TRNP1, PSMB10, NUP93, APOBEC3B, NAPA, RPLP0, CD99, HSP90B1, RBCK1, CFH, DRAP1, TMEM62, SGSM2, MAP3K3, CDCA4, APOBEC3D, TTLL9, TEX14, SMG1, SLC15A3, OLFML2A, CAT, SGMS1, CEACAM1, RAB27A, PITPNC1, C1QC, PSMB9, IFIT3, NCF1, ZNF568, SLC31A1, ACP5, GIMAP2, PANX1, SIPA1L2, RAC3, FSD1L, NIBAN2, SLC31A2, GLB1L2, IFT22, ICAM1, SDF2L1, PDCD1LG2, ST3GAL5, ATP10D, KIF17, KLHDC7B, IRF7, PLGRKT, PABIR3, ROBO3, DAPP1, PRF1, RGCC, IRF2, CTNNAL1, CD28, DLGAP3, MYC, ADTRP, MTMR8, BCL11A, HPS5, TMEM71, MCTP1, KDM1B, ZNF134, MYO1B, ABLIM3, SERPING1, FARP2, ARMC9, SRI, CMTM4, GPR33, EDN1, RTL5, NHSL1, SCG5, SNX20, FANCA, CYSLTR2, MERTK, SGMS2, RASL10A, PLPP3, SIAH1, SEPTIN4, ZNF256, MTSS1, SLC25A30, RPS17, HSD17B4, RDH10, TPCN1, DENND5A, CNTROB, GBP4, CASP1, FUT1, ZNF395, TRIP10, VWF, GIMAP7, GMDS, RPS6KC1, FAM229A, PDCD1, SEMA4D, CEMIP2, DEK, PPP3CA, OAT, PSMC2, BRPF3, ZC2HC1A, KIF22, ZNF223, VOPP1, CXorf38, ANTXR1, GIT2, ARRDC3, PARP2, CLIP1, MAP4K3, TPBGL, MAP4K4, BATF, CYB5R1, HLA-C, SLC35H1, ASB1, CSNK1E, TSPAN17, AMZ2, ACTB, SESTD1, DHX58, TPST2, PDK4, HS3ST1, TPD52L1, OLFML2B, WDR73, FHAD1, SLC25A29, WDPCP, ZDHHC14, ZXDA, ZNF232, ZNF331, YPEL1, CD320, B4GAT1, PPP2R2A, SHROOM4, FAM53B, TIAM1, SLC26A6, LTBP4, SLC22A23, MORN2, SNAP23, SHB, FBXO32, SPIRE1, MTHFR, GPR141, ITGAE, EPAS1, BPGM, LFNG, TIMP1, MYCL, CALHM2, GCNT3, TIMP2, GPR65, UVRAG, HRH2, PCOLCE2, MT2A, DPCD, CRLF3, DNPEP, DRAM2, SLC48A1, TNFRSF10D, PHF10, WDR35, C17orf75, DEF6, TSKU, DOCK8, STOML1, DNMBP, SKI, STX2, PLPPR2, TSGA10, TRIM50, PLA2G4A, ANKRD28, IFT140, FCER1G, SLFN12L, HACD3, PTPRC, ZNF569, FGD6, DYSF, STYX, GBP7, CENPN, QRSL1, RRAGC, LEPROTL1, SLCO4C1, SYNE1, SRGAP2, RABAC1, POLR2A, OTUD4, MPST, NBEA, GLUL, HELZ2, LOC728743, AKR1B1, SLC39A14, TFB1M, GSAP, EXD3, BEX4, FAM177B, P2RY14, RAB5IF, TFAP2C, SEMA6B, GUCY1A1, B4GALT5, RRM2, HSPG2, ZNF358, RPL7A, FFAR4, GBP2, APBA1, RNF115, PLEKHG2, KRT10, VAMP5, KIZ, MAP2, TGM1, IPCEF1, ZUP1, IFT38, NECAB3, TMEM163, FAM219B, SPATA9, ACAD11, UNC119B, TRIP4, PLA2G7, CMBL, PATL1, GPBAR1, DUSP7, TRIM21, GSTK1, BOC, TECR, AGRN, RBMXL1, UBE2E2, PDIA3, ZNF84, ADGRE5, MYH3, SPATA7, RTN3, GASK1A, EDA, PPP1R14C, ETV3L, APLP2, WLS, DESI1, CUL5, RAB8A, MAPK12, BTN3A1, SRPX2, NRN1, JMJD8, GNG7, PDLIM2, NEXN, PEX11G, NCOA2, ZNF677, MTO1, USP6NL, AP3M2, MAP3K7CL, SIGLEC14, PORCN, FPR1, LRATD2, STAT3, ALPK1, RNF125, GAS2L3, ZNF112, MARCO, HSPA5, RIN3, SEL1L3, FAM8A1, MCTS2, EMP3, AKR1C2, CASKIN2, HESX1, METTL4, TMEM87B, CDK14, TSC22D3, CD40, ITGAD, INSR, THBS1, BMP2, CTIF, DHTKD1, IQCE, PLEKHG3, CA11, SCG3, OGFR, F2RL2, SMYD4, NAV1, ATOX1, CASP10, NUP62, HSD17B8, LRPAP1, ABCA3, SRGAP3, LMNB1, TMEM268, XCR1, SYNPO, CCR2, ESCO2, HELB, PIK3CG, TESC, AXL, CYSLTR1, ASPHD2, CIITA, MLKL, ARFGAP3, HTRA3, DTNBP1, PRKAR2B, ANKRD1, CALCOCO2, ARHGEF17, CRYL1, HLA-DRA, CARMIL3, VCAM1, ALOX15B, C5AR1, MCUB, PAPSS2, PARP3, KIAA0513, VCAN, CAPN2, AMER1, CHPT1, COBLL1, LAPTM4B, FITM2, ABHD14A, MCC, ITPRIPL2, KLF2, LAP3, RNF31, GCSAM, COXFA4L3, NFIX, CYB5R4, FUT4, ADAM28, IFNGR1, USP30, CEPT1, IER5L, ARSG, TASOR2, FAM13A, SGPL1, ITSN1, LILRB4, CSF2RB, LILRB3, CNBD2, ZNF672, MT1G, PCCA, NAMPT, TSPYL5, RPS4X, POC5, THBD, MAN2A1, PGGT1B, CNIH4, CEACAM21, PLEK, ZBTB8A, ZBTB18, POU2F1, SLC6A6, IL10RA, PITHD1, ZNF829, MTFR1, FRMD3, TAP1, ZDHHC13, TFPI, NUDCD1, PEX6, FAM107A, MEF2D, E2F5, FAM124B, CR1, SLC11A1, NEIL1, LZTFL1, STIM2, VSIG10, CEP162, MMD, FAM174B, ZC3HAV1L, RFX5, TMEM14C, BTN3A2, SLC16A5, DOCK7, F13A1, IFITM2, CLCN4, TAGAP, SNED1, DNAJC15, GRIPAP1, OR2I1, ACKR4, CNNM3, XYLT1, IER5, PRDX1, FSCN1, SNX10, TWSG1, KARS1, LAMB2, AK2, IGF1, ZNF221, MRO, PLCB3, PGM2L1, CYLD, GIMAP5, ZMYND15, DTX3L, DSE, CBR1, WSB1, DGKE, CEP131, SNX9, LPCAT2, DUSP3, MGAM2, RNF213, BLTP1, CCDC9B, TPT1, FLCN, KDM3A, EID2, SWI5, JMY, TNFSF10, PLPPR3, BRD8, TBX21, NOD2, ROBO1, OBSCN, DPP4, BACE1, SEMA6C, CBX1, USP53, PRSS23, IFIT2, DMTF1, TMEM14B, DDIT4, PSMB4, ITGAL, FBXO6, IL32, GDAP1, SELENOP, LPGAT1, TES, ASAP3, LYN, SDE2, PRSS53, SIK3, RPS6, GLS, CHST7, HTR7, RUFY3, LIMD2, KIF13B, RGL3, EAF2, TNFAIP8, ALOX5AP, SP140L, TMEM231, PRR5, SART3, SIPA1L3, ITGA7, CNDP2, MGLL, FAM171B, NAGK, BMAL1, HILPDA, CSF1R, KCNMB1, PC, C1orf54, TNFRSF21, RHEBL1, CEMIP, FBXO4, HAUS5, ATXN1, EPHB6, NUDT18, OAS1, CXCL2, DNAH3, TIFAB, PLA2G12A, GMPR, SLIT2, PTPA, PTGR2, SDHD, BCL2L14, NEMP1, CAVIN4, STK39, ITGA4, DTNA, KCNJ5, RCCD1, PKP4, DCK, SSBP2, CRYBB1, TRIB1, REEP4, AVPI1, FMNL2, MXD4, RAB39A, SCPEP1, TRIM56, TAF1A, HAPLN3, CD33, ZNF70, SPPL2A, RNF19B, ABHD16A, KLC2, ARHGAP12, PDK3, GLCE, FAM20A, MELTF, STAMBPL1, DOK5, APOO, TMEM179B, LTBP2, SQOR, PRICKLE1, ATP6V1A, PFKFB2, SEMA3G, SNX16, AGPAT3, CACNA1A, CYP27A1, PDE8A, PDE4B, PHETA1, DCBLD2, CD226, ZNF577, WWP1, COL23A1, PLXNA2, GRAMD1B, DSTN, CD93, UBA6, F11R, CNTLN, CCN3, ANKRD24, MICU1, CUL1, XRN1, HIP1, MAX, RAB24, ISG20, ZNF8, RPL39L, KCNJ10, PTPN6, ITIH1, WDR55, RHOBTB3, CD99L2, TUT7, IDO1, ZNF440, SGPP1, BBX, GNS, DENND4C, CD274, RGS18, PLEKHG4, MEGF6, ABTB1, ZSCAN18, XPR1, ZNF614, INPP4A, PARP14, GIMAP4, ANK3, SETD6, ALDH9A1, PLCXD2, ARRDC4, IL17RC, PLAAT3, HACD1, PHC3, EXTL2, GPR183, IKBKE, ARF3, TLR1, CLN3, UBXN11, IL27, TLR8, BCL9L, SOWAHD, FHOD1, ZGRF1, B4GALT1, TGFBI, KCTD7, MMP25, SPIRE2, PRXL2A, AK5, ACOT11, RAB3A, UBR1, NMT2, TMEM109, TEP1, CD180, TLR3, ANXA2R, MX1, ZNF276, G0S2, PIK3IP1, GPR82, CD163, TRIM31, TRIM47, TTC12, CBY1, HCFC1, PLEKHA1, TRAFD1, MYCBP2, RMI2, DNM3, SLC36A1, RICTOR, RPL22L1, PUS7, DUSP4, SNTA1, PSME4, DPH5, ERCC2, MTARC2, PINK1, DNM1, SPATA12, SLAMF9, LARP4B, TDRD7, CRELD2, PHF11, GOLPH3L, IFIT5, SRD5A1, CYREN, UAP1, ARID5A, GPR34, ITK, PTPN4, NFKBIL1, TMEM135, ZWINT, KIAA0040, PLEKHA5, ADCY6, QTGAL, HLA-E, SIPA1L1, NBEAL2, SESN3, CERCAM, NOL4L, FEM1C, TAP2, MMP19, SLC50A1, ATP2B1, HERC5, TIA1, ZNF559, HDAC3, ZNF366, DOP1A, ARHGAP26, SECTM1, CUTA, ADAMTS10, PCYOX1L, XIRP1, PCYOX1, MACROH2A1, TMSB10, TLCD3A, ME3, LEP, FNDC5, NTNG2, B9D1, PLEKHA2, MTG1, FPR2, ALDH7A1, PID1, LILRB5, LIMK2, ITGA9, STAP2, PPTC7, HLA-A, OAS3, HLA-DRB1, MAMDC2, ZBED3, CXCL16, MEFV, ANG, DHRS3, TAPBPL, CYRIB, GAMT, UBR2, RASAL1, RPS23, WAS, FABP4, ASB13, GTPBP1, PIK3R5, TBC1D10A, P2RX7, RHBDD2, KCNJ15, AKR7A2, CAMSAP2, HRH1, NUP205, PTTG1, POMP, RABGGTA, SDHAF3, DTWD2, STAB1, LMO2, WIPF3, ABI2, VPS9D1, TLR5, ADORA3, TICAM2, B2M, CHD3, XBP1, RXRA, MYD88, GALNT14, SREBF1, DAPK2, PDE6G, TBC1D17, LILRA1, CLIC4, ADPRS, BST2, IDO2, PSMB3, FCRLB, TUFT1, DNAL4, CCL19, ADGRE3, TOX, SKA2, PAQR5, CXCL10, TVP23A, PSMB8, TNFSF13B, TIPE3, RCN1, MEX3B, RPS12, GPRC5B, CD80, CLEC2B, CTSO, ZC3H3, STMN1, RAPH1, SLAMF8, HPSE, RPL26, PROC, COQ10A, FAH, SLC22A5, ZNFX1, LRRCC1, DNAJC12, VCPIP1, LRRC23, ADCY9, PARP11, IRF9, ARHGAP22, TNFSF8, MAN1C1, VILL, STK38, CCRL2, NECTIN1, PLCL2, TDP2, HCFC2, XYLT2, AFF2, FGFRL1, ZNF749, ARL3, TSEN34, SP140, CCR7, IGSF8, ANKRD50, RSAD2, USP9X, DAGLA, VSIG4, TRIM22, SFMBT2, SCARB1, LSM11, TNFAIP2, SAMD9L, PDE2A, OTOA, ZFTA, RIC1, SAMD4A, ANKRD13A, NFKBIZ, FAM135A, TIAM2, EFR3B, ITGAV, HDAC4, DEPTOR, TMEM131L, H1-10, PRPF3, PTDSS1, TMEM223, PML, TAX1BP1, HPD, RET, CLN8, MRC1, HLA-DOB, TOP1, ATXN7, C5orf15, GLT8D1, WDR31, CREB5, B4GALT2, HADH, LGALS3BP, BORCS7, CASP7, CTSW, RAB20, ACER3, ANP32E, FZD7, PELI3, RPL31, CD38, PLTP, COQ10B, SAMD9, RHOBTB1, CARD16, RNF114, RELL1, IFI44L, ADD2, ASRGL1, PRKCD, ZFP36L1, DDR1, MYO9B, CYP2S1, POLD2, RNF149, GPRC5C, TLE3, PDGFC, DNMT3A, PPM1L, TFCP2L1, TCEAL9, HLA-DPA1, MACROD1, ITGA11, AGTRAP, MLLT3, BRCA1, NT5DC2, NUB1, FAXDC2, PDP1, RNASE6, EPOR, ASPH, PPA1, ZNRF2, DNAJC27, ERRFI1, ACVR2B, LNX1, LGR4, CCSER2, NDUFAF8, S1PR1, SWT1, CERS6, B3GNT8, ZMYND11, MSI2, BLVRA, PRRG4, COMT, PSMA4, TNK2, NAA25, SLC2A13, PDIA5, DENND2D, CACNA1G, ADPRM, MICB, DDB2, GNG2, DDX60, SLC43A1, HS2ST1, BLOC1S3, GTF2B, ATP13A2, HSF4, PAQR7, DTX1, DYNC2LI1, IRF3, PTGS2, PIK3CD, FBXW9, FBXO7, MYO7B, CFAP36, MUC1, MDK, UNG, CD9, BLOC1S6, PSMC4, SCRN1, FUNDC1, TMEM170A, CDKN1A, PSMA5, ANOS1, WNT5A, CCDC50, GUCY1B1, SOWAHC, BCL6, ALK, AGBL5, DDHD1, ISOC1, TBK1, SPAG8, KIAA0319, SBNO2, RPL37A, GIMAP8, ZNF260, RXFP1, TREML1, IFT122, S100Z, BAZ1A, ISG15, PITPNM3, OSBPL3, FAM241B, HVCN1, HSPA1A, RNF138, KIAA1671, NFKB1, RBP7, C4BPB, COQ8A, SPART, NSMCE4A, GDPD1, SYNE3, GCC2, SLC30A4, CNRIP1, MYBPC3, RPL5, JAK3, C21orf91, ODAD3, CABLES1, MYL12A, IL31RA, ENKD1, AP1AR, CFB, TXNRD3, PPP1R3G, IGF2BP3, DRC10, NLRC5, TM6SF1, SHROOM1, SCART1, GSDMD, SCYL3, SGPP2, TM9SF1, FST, MISP3, KLHL17, FKBP11, ATP2A3, STAT6, CD7, LY75, CD48, ITGB7, APOL2, MED14, LTC4S, CMPK2, INKA1, KPNA5, RNASE1, CXCL9, HPCAL1, ZNF615, PAQR8, CYP1B1, ID1, MIEF2, TBX19, MPPED2, HEXB, SCARF1, MAT2B, ST6GALNAC6, TENT4A, OTULINL, ENPP2, DEGS2, ST8SIA6, PCNA, WDR91, LARP1B, CD86, MZT2A, ZNF589, CC2D2A, FIGNL1, TRIM5, CDKN2B, ABCB1, ARMH1, ANKRD44, PLSCR1, ETV7, SYTL3, PTPN2, WDHD1, CDR2L, TPMT, EFNB1, CTDSPL, KLHL42, CTDSP1, AP1S3, LACTB, FAM168B, ESR1, PDK1, PTK2B, TMEM106C, ARAP2, CXCR4, QPRT, STAT2, CD47, CCNF, RAB3IL1, GZMH, DECR1, CD300A, TMEM37, GBP5, VWA5A, IFIT1, GALNT1, PWWP3A, DKK2, CLIP2, KLHDC3, RPS6KA5, ZNF566, AHI1, TAPBP, CASP5, ZNF418, SIDT1, FOXO1, PIGQ

Column: Table4.xlsx-Supplementary_Table_4_KEGG_Ana-target_symbols
Genes (9): IRF7, SCO2, OAS3, SCARF1, LAMP3, SOCS1, SH3BP2, JAM3, SERPING1
